Gene lists read by software from the paper's tables and supplementary files (Rummagene). Names were converted to human gene symbols, whatever the organism studied; row order is not kept.

Genes (15): IREB2, HSD17B11, CDC25B, LDHA, SPRED2, ENO1, MYC, PKM, FTH1, FOXP3, PDK4, GLS, SYTL2, HK2, TFRC
Column: molecules-29-00140.nxml--Downstream_Effectors
Caption: to the nucleus, ultimately resulting in enhanced de novo lipogenesis (DNL) [103] (Figure 3) (**Table 2**)  The mechanistic role of YTHDF1 in tumor metabolic reprogrammingc-MycThe downregulation of FTO promotes the recruitment of YTHDF1 and induces the translation of c-Myc mRNA.LDHAPKM2ENO1HK2PDK4HK2, HCP5FOXP3GLS1SPRED2TFRCIREB2FTHCDC25BCyclin B1HSD17B11SLP2

Paper: PMC10779796
